Paper: PMC9755687
Source: Rummagene, which extracts columns of genes from supplementary tables. Genes are given as human symbols even where the study used another organism, and not in the table's order.

Column: Table_6.XLSX-NR1-5-clade
Caption: ambiguous, and 106 (42%) effectively belong to a known CRISPR-Cas system (Figure 5 and **Supplementary Table 6**)  Click here for additional data file
Genes (5): MT-ND5, MT-ND3, MT-ND1, MT-ND2, MT-ND4
